Paper: PMC12063497
Source: Rummagene, which extracts columns of genes from supplementary tables. Genes are given as human symbols even where the study used another organism, and not in the table's order.

Column: Table2.xlsx-HT3vsNT3-GeneID
Genes (23): ACTA1 ACTC1 AEN ANGPT2 ATP2A1 CACNA1E CCL2 CCL7 CDKN1A CHAC1 EDA2R ERN2 FKBP5 IL1R2 ISG20 KCNJ2 MYH8 NQO1 NUPR1 PRR11 SLC7A11 SRXN1 TDRD9

Column: Table2.xlsx-HT5vsNT5-GeneID
Genes (271): AARS1 ABCB11 ACE ACSL6 ACTA1 ACTN3 ADAMTS4 ADGRV1 AEN AKR1B10 AMPH ANGPT2 ANPEP APLNR APOA1 AREG ARF4 ARL4D ATF3 ATP2A1 AWAT2 BDKRB1 BIRC3 BTBD19 BTG2 C19orf18 C6 CA10 CA4 CACNA1E CALCRL CCDC134 CCDC3 CCL2 CCL20 CCL3L1 CCL7 CD163 CD207 CD300LG CD8B CD93 CDCP1 CDH12 CDKN1A CES2 CHAC1 CHI3L2 CHRD CKM CNGA2 CNMD CNTN1 CNTN2 COCH COL15A1 COL26A1 COLEC10 COLEC11 COLGALT2 COXFA4L2 CPLX2 CPVL CRYM CTH CXCL8 CYP1A1 CYP26A1 CYP2F1 DAB1 DDN DEFA6 DEPP1 DIPK1C DKK1 DLEU7 DSCAML1 DUSP9 EDA2R EFCC1 EGR3 EPHB1 ERCC6 EXTL1 FAM124B FAM131B FAM13C FBXW12 FN3K FOSB FOSL1 FSTL5 FYB2 G0S2 GADD45A GALNT6 GCLM GLIS1 GLP2R GNAO1 GNG11 GNG3 GPATCH4 GPR37 GPX1 GREM2 GRHL3 GRM3 GTPBP4 GYG1 GYPC H1-2 H1-3 H1-4 H3C15 HES2 HIF3A HJURP HOXD1 HPGD HS3ST5 HS3ST6 HTR1B IBSP IFI27L2 IGSF1 IGSF9B IL17RD IL1B IL36R IL38 INSC ISG20 ITIH6 JAKMIP2 JPH2 KANK3 KCNA6 KCNB1 KCNH6 KCNIP3 KCNQ4 KCP KIF14 KIF17 KIF1A KIT KLHL33 LAMA1 LGI4 LIF LRRN3 LUZP2 MAP3K7CL MATN2 MDM2 MEI1 MELTF MMP11 MPP3 MPPED2 MST1R MTHFD2 MYH8 NALCN NCR3LG1 NELL1 NFASC NFKBIZ NLRC5 NPNT NPPA NQO1 NR1H4 NR4A3 NRGN NRXN1 NSA2 NTRK2 NXPE1 OMD OSBP2 PAQR7 PCTP PDE1C PDGFRL PENK PHEX PHLDA3 PHYHIP PKD1L3 PLA2G2F PLET1 PLK3 PLP1 PLPP3 PLPPR1 PLXDC1 PNP POLR3D PPP1R1B PPP2R2B PRCD PRELP PROX2 PRR11 PRR5L PRRT4 PTGS2 PTN QTRT1 RASGRP1 RET RGS11 RGS6 RLBP1 RNASE8 RPL34 RRM2B RXRG RYR3 S100A1 SAPCD1 SCIMP SELP SEMA3G SEMA6C SERPINE1 SESN2 SHC3 SHC4 SKA1 SLC38A11 SLC60A1 SLC6A2 SLC6A4 SLC7A11 SLCO1A2 SNAI1 SNCB SPATA21 SPHK1 SPOCK2 SQSTM1 SRXN1 STK32A STMN1 SUSD2 THBS1 TIGAR TMEM100 TMEM150B TMEM178A TMEM273 TNFRSF12A TNFSF18 TNNT3 TPD52L1 TRIL TRIM63 TRPC4 TRPV2 TRPV5 TRPV6 TSKS TXNRD1 VIPR1 VSIG1 WNT9B XPC ZMAT3

Column: Table2.xlsx-HT7vsNT7-GeneID
Genes (644): AADAT AARS1 ABCC1 ABCC3 ABTB2 ACE ACE2 ACOXL ADAMTS17 ADAMTS18 ADAMTS4 ADGRB3 ADGRE5 ADGRF1 ADHFE1 ADORA2B ADRA1B AEN AFF3 AGBL4 AGER AKAP5 ALB ALDH1A1 ALOX15 AMPD3 AMPH ANGPT1 ANGPT2 ANKRD1 ANO4 ANPEP APLNR AQP8 ARG2 ARHGEF15 ARL4D ARRB1 ART1 ATF3 ATP6V0D2 AVP AVPI1 AVPR2 BDKRB1 BEND5 BHLHE40 BIRC3 BTBD19 BTG2 BTN2A2 BTNL9 C10orf90 C1QL1 C1QTNF4 C1orf167 C1orf54 C20orf96 C5AR2 CA10 CA12 CA14 CA4 CACNA1E CALCRL CALHM5 CALHM6 CAMK1G CAMK2A CATSPER2 CAV1 CAV3 CAVIN2 CCDC3 CCL2 CCL20 CCL7 CCM2L CCN1 CD109 CD2 CD207 CD300LG CD36 CD3D CD4 CD5 CD79B CD8B CD93 CDCP1 CDH12 CDH6 CDKN1A CEACAM1 CEP72 CES2 CGNL1 CHI3L2 CHP2 CHRD CHRDL2 CHST1 CIART CIMAP3 CITED1 CLDN10 CLDN4 CLEC14A CLGN CLIC5 CNGA2 CNMD CNTN2 CNTN3 CNTN6 COCH COL13A1 COL15A1 COL19A1 COL23A1 COL4A3 COL4A4 COL5A3 COLEC10 COLEC11 COLGALT2 CORO2B COX4I2 COX7A1 COXFA4L2 CPLX2 CR2 CREB3L1 CREM CRHBP CRISPLD2 CRYM CSDC2 CSF3 CSRNP1 CTH CUX2 CX3CR1 CXCL5 CXCL8 CYP1A1 CYP26A1 CYP26B1 CYP2B6 CYP2F1 CYP4X1 DACH1 DAPL1 DCLK2 DCLK3 DDAH1 DDIT3 DDN DDO DEFA6 DGKB DHH DHRS7C DIPK1C DIPK2B DKK1 DLEU7 DLG2 DLK1 DLL4 DNASE1L3 DPF1 DPP10 DSCAML1 DUOX2 DUSP4 DUSP5 DUSP9 ECM2 ECRG4 EDA2R EDIL3 EDN3 EDNRB EFCC1 EFNB3 EGFLAM EGR1 EGR3 EMP2 ENPP2 ENTPD8 EPHB1 EPHX4 ERBB4 ERCC6 EREG ESYT3 ETV4 EXTL1 F3 FAM124B FAM131B FAM131C FAM13C FAM162B FAM171A2 FAM180B FBLN2 FCGR2B FFAR2 FGF1 FGF18 FGFBP1 FGFR4 FHL1 FMO2 FMO3 FMOD FN3K FNDC1 FOLH1 FOSB FOSL1 FOXF2 FREM1 FSTL5 FTL FUT1 GABRA3 GABRG1 GABRP GADD45A GADD45G GAL3ST1 GALNT14 GALNT16 GALNT6 GAREM2 GATA3 GCLC GCLM GDPD2 GFRA3 GIMAP5 GJA3 GKN2 GLI1 GLIS1 GLP2R GM2A GMNC GNG11 GNG3 GNGT2 GPATCH4 GPM6A GPR156 GPR17 GPR37 GREM2 GRHL3 GRM3 GSTA5 GSTO1 GSTP1 GUCY1A2 GYG1 GYPC H1-2 H1-3 H1-4 H2AC19 H3C15 HAS2 HCAR1 HEG1 HES2 HES7 HEYL HIGD1B HOXD1 HPGD HPR HS3ST2 HS3ST6 HSPA12B HSPA9 HTR1B IGFL1 IGFL4 IGLON5 IGSF1 IGSF9B IHH IL1R2 IL1RAPL2 IL22RA2 IL36R IL38 IL6 INHBA INPP1 INSC INSRR ISG20 ITGA8 ITIH6 IVL JAKMIP2 JCAD JPH2 KANK3 KBTBD7 KCNA4 KCNA6 KCNH6 KCNIP3 KCNK1 KCNK17 KCNK3 KCNQ4 KCP KCTD19 KDR KEL KIAA0408 KIF17 KIF1A KIF5C KIT KLHDC4 KLHL14 KLHL31 KLHL33 KLHL35 KRABD1 KRT6C KY LAD1 LAMA1 LAMA2 LEPR LGI4 LGR5 LGR6 LIF LIFR LIMCH1 LMO1 LMO2 LRP1B LRP4 LRP8 LRRC14B LRRN3 LUZP2 MAGIX MALRD1 MAMDC2 MAP3K7CL MARCO MATCAP1 MATN2 MDM2 MELTF MEOX2 METTL24 MMP10 MMP11 MOV10L1 MPO MPPED1 MPPED2 MPZ MS4A1 MS4A18 MST1R MT2A MTHFD2 MUC5AC MUC5B MUCL3 MYBPH MYCN MYOM3 NALCN NAV3 NCKAP5 NCR3LG1 NDRG4 NDST1 NELL1 NFASC NFIL3 NFKBIE NKD1 NLE1 NLGN3 NLRC5 NOS2 NOVA2 NPNT NPR1 NQO1 NR4A3 NREP NRG2 NRGN NRXN1 NTM NTN1 NTN3 NTRK3 NUGGC NXNL2 OLFML2A OMD OSBP2 OSM PAG1 PAPPA PBX2 PCDH12 PCDH18 PCDHAC2 PDE9A PDGFRL PEG3 PGF PHEX PHLDA3 PIK3IP1 PKD1L3 PLA2G4C PLA2G5 PLAUR PLEKHH2 PLET1 PLIN2 PLK3 PLP1 PLPPR1 PLSCR4 PLXDC1 PLXNC1 PNLIPRP2 PNO1 PNP POLR1G POLR3D PPEF1 PPP1R1B PPP2R2B PPY PRCD PRCP PRELP PRF1 PROS1 PRR5L PRRT4 PRSS12 PRTFDC1 PRX PTCD3 PTGDR2 PTGFR PTGS2 PTN PTPRB PTPRN PTPRZ1 PTX3 PVR PWWP3B PYGM PYY QTRT1 RAMP1 RAMP2 RARRES1 RASGRP1 RASGRP2 RBP5 REEP4 REM1 RGS6 RGS7BP RHAG RIPPLY3 RLBP1 RNASE3 RNASE4 RNASE8 RNF183 RPP25 RPRM RRAGD RRM2B RRP12 RTKN2 RYR2 RYR3 S100A1 SACK1G SALL3 SARDH SBSPON SCD5 SCIMP SCN1B SCN8A SCUBE1 SELENBP1 SELP SEMA3G SEMA6C SEMA6D SEPTIN6 SERPINB2 SERPINE1 SESN2 SFRP1 SGIP1 SH2D3C SHC3 SLC13A5 SLC14A1 SLC15A2 SLC16A6 SLC25A33 SLC2A1 SLC30A10 SLC35G1 SLC38A11 SLC39A14 SLC44A5 SLC46A2 SLC51A SLC5A8 SLC5A9 SLC60A1 SLC6A1 SLC6A17 SLC6A2 SLC6A4 SLC6A8 SLC7A11 SLC9A2 SLCO1A2 SLITRK5 SMIM32 SNAI1 SNCB SNX22 SOD3 SOST SOSTDC1 SOX11 SPHK1 SPOCK1 SPP1 SPRED3 SQSTM1 SRL SRXN1 SSPN ST6GAL2 ST8SIA2 STAC2 STEAP1 STEAP2 STK32A STPG1 STXBP6 SUSD2 SYPL2 SYT12 TBX5 TCF15 TCF7 TDRD9 TEK TEX28 TFAP2A TFAP2C TFRC TGM6 THBS1 THSD1 TIE1 TIGAR TIMP1 TKTL1 TM4SF1 TMED6 TMEM100 TMEM132E TMEM150B TMEM178A TMEM26 TMEM266 TMT1A TNFAIP6 TNFRSF11B TNFRSF12A TNFRSF17 TNFSF10 TPD52L1 TPMT TRAT1 TRIL TRIM10 TRIM50 TRIM63 TRPC3 TRPV2 TRPV5 TRPV6 TSKS TSPAN2 TSPAN7 TTLL6 TXNRD1 UNC5D UPK3B VARS1 VEGFA VGLL1 VIPR1 VSIG1 VSNL1 VSTM2A VWA7 WDR97 WNT3A WSCD1 XIRP1 ZMAT3 ZNF467 ZNF536 ZNF713
